Paper: PMC3544683
Gene lists read by software from the paper's tables and supplementary files (Rummagene). Names were converted to human gene symbols, whatever the organism studied; row order is not kept.

Column: 1477-7819-10-252.pdf-1-Tumor-related_gene; 1477-7819-10-252.nxml--Tumor-related_gene
Caption: accordance with the RISH kit manufacturer’s instructions (Cybrdi) with several modifications: vanadyl- ribonucleoside complex (**1**)  Optimal conditions for RNA in situ hybridizationMYCCCND1TP53UVRAGRB1PTENPTCH1BRCA1BRCA2FHITBECN1BCL10APCCD82NME1-NME2
Genes (15): APC, RB1, BRCA2, PTEN, TP53, UVRAG, CCND1, CD82, BECN1, BCL10, FHIT, MYC, PTCH1, NME1-NME2, BRCA1
